Paper: PMC13621559
Source: Rummagene, which extracts columns of genes from supplementary tables. Genes are given as human symbols even where the study used another organism, and not in the table's order.

Column: v1.xml-Table_3-Biomarker
Genes (30): PLOD2 GCDH AIFM2 KDM5C CDA DLAT TRIM6 SORT1 EMP2 CCN2 ETV4 CAD TP53 KRT19 CPEB2 LIF SLAMF7 SAE1 MNDA HMGB2 PPM1G VIRMA TCF3 SAA1 NSUN5 GOLM1 HOXB5 KDM5B PDE7B RPL6
